Paper: PMC7325964
Gene lists read by software from the paper's tables and supplementary files (Rummagene). Names were converted to human gene symbols, whatever the organism studied; row order is not kept.

Column: Table_1.DOCX-0-Gene
Caption: and CCM-3 are both associated with angiogenesis and the cell survival clusters (Figure 2B). **Supplementary Table S1**  Click here for additional data file
Genes (12): EHD1, KRT7, ANXA4, PDHB, NAPA, DPYSL2, GDF7, HSPD1, PDIA3, DPP3, APOA4, HSPA8
